Paper: PMC5842777
Gene lists read by software from the paper's tables and supplementary files (Rummagene). Names were converted to human gene symbols, whatever the organism studied; row order is not kept.

Column: cia-13-377.nxml--Assay_name
Caption: from the Centre d’Etude du Polymorphisme Humain [CEPH] collection; TSI: Tuscan population in Italy (**Table 2**)  A comparative analysis of the allele frequencies of the Kazakh population (our data) and world’s populations (HapMap data)CEU (Utah residents with Northern and Western European ancestry from the CEPH collection)ADRB2CDKN2A/BBCL11AHHEXNear CDC123/CAMK1DADAM30–SLC30A8CDKAL1FABP2LIPCMTHFR; CLCN6PPARGPPARDLEPRLOC100287616; LOXL1LPLTRAF1TCF7L2NOTCH2KCNJ11; NCR3LG1; ABCC8EDN1THADANear TSPAN8/LGR5FTOPPARGC1A
Genes (19): ADAM30, ADRB2, BCL11A, CDKAL1, EDN1, FABP2, FTO, HHEX, LEPR, LIPC, LPL, NOTCH2, PPARD, PPARG, PPARGC1A, SLC30A8, TCF7L2, THADA, TRAF1
